Paper: PMC6529291
Source: Rummagene, which extracts columns of genes from supplementary tables. Genes are given as human symbols even where the study used another organism, and not in the table's order.

Column: NIHMS1508199-supplement-1.docx-0-Gene; NIHMS1508199-supplement-1.docx-3-Gene_c
Caption: of maternal CHR measurement and DNA methylation data that passed our sample quality control (**Figure S1**)
Genes (72): ACAN, ADAMTS5, ADAMTS9, ANXA3, ARHGAP40, BDH1, BNC1, CDK2AP1, CHD9, CHUK, CNFN, CPM, CRHBP, CYBA, CYFIP1, CYP26A1, EPB41L5, FAHD2A, FOXA1, GJC2, GPR25, GPRC5A, GPX7, HELT, HSD17B8, HSF4, IER5, INHBB, KIF7, LARGE1, LEP, LMX1A, LYPLAL1, MLST8, MN1, MRM1, MRPL11, MT1G, NCKAP5L, NELL2, NRCAM, ODC1, PEX11G, PLCD3, PLPP1, PROP1, PSMB9, PTPRT, RBM22, RELN, RETREG3, ROBO4, SAMD11, SBF2, SELENOI, SEMA6A, SFRP2, SNX6, STBD1, SYNC, TGFA, TLCD4, TMC8, TMEM196, TMEM63B, TMOD3, TRADD, TRIM36, VPS52, WWTR1, ZIC1, ZNF428

Column: nihms-1508199.nxml--Gene
Caption: associations that also reached Bonferroni adjusted significant level (P < 1.49 × 10−7) in **Table 2**  CpG sites with differential DNA methylation at birth (257 cord blood samples) in relation to maternal CRH level during pregnancy (reaching P < 1.49 × 10−7)TGFALEPZNF428ARHGAP40ADAMTS5LARGE
Genes (6): ADAMTS5, ARHGAP40, LARGE1, LEP, TGFA, ZNF428
